Paper: PMC10083368 (part 4 of 6)
Source: Rummagene, which extracts columns of genes from supplementary tables. Genes are given as human symbols even where the study used another organism, and not in the table's order.

Column: Table_7.xlsx-Sheet_1-Gene_stable_ID
Genes (2027): AAMDC, ABCA7, ABCB1, ABCF2, ABHD14B, ABHD6, ABI2, ABL1, ABTB1, ACADM, ACADS, ACADSB, ACAP1, ACCS, ACHE, ACKR1, ACKR3, ACOT4, ACP5, ACRBP, ACTN4, ACVR1, ACVR2B, ADAM23, ADAMTS1, ADAP1, ADCK1, ADCK5, ADCY9, ADGRE3, ADGRG3, ADISSP, ADO, ADRB2, AFAP1L2, AFG2A, AGAP9, AGK, AGPAT2, AGTRAP, AHDC1, AHSP, AIF1, AIRIM, AK1, AK3, AKAP1, AKAP7, AKAP9, AKR1A1, AKR1B1, AKT3, ALAS2, ALDH16A1, ALDH4A1, ALG13, ALKBH7, ALPK3, AMDHD2, ANAPC11, ANKRD22, ANKRD49, ANKS3, ANO10, ANTKMT, ANXA1, AP2M1, AP2S1, AP5B1, APOM, APOO, APRT, AQP1, AQP10, AQP3, ARF3, ARFGAP1, ARFRP1, ARHGAP17, ARHGAP32, ARHGEF18, ARHGEF3, ARID1B, ARL2, ARL6IP4, ARLN, ARMC6, ARMCX2, ARMCX5, ARMH1, ARPC1A, ARPC1B, ARPC3, ARPC4, ARRB1, ARRDC1, ARRDC4, ARSA, ARSK, ARV1, ASCL2, ASL, ASPRV1, ATAD3A, ATF7-NPFF, ATG4B, ATG7, ATMIN, ATOX1, ATP5F1A, ATP5F1B, ATP5F1D, ATP5F1E, ATP5MC1, ATP5MC2, ATP5MC3, ATP5ME, ATP5MF, ATP5MK, ATP5PD, ATP5PO, ATP6V0B, ATP6V0D1, ATP6V0E1, ATP6V1D, ATP6V1G1, ATRAID, ATRIP, ATRN, ATXN2, ATXN2L, AUH, AURKAIP1, AVPI1, AXIN2, AZU1, B3GALT4, B3GAT3, B4GALT7, B9D2, BABAM1, BABAM2, BACH2, BAD, BAG1, BAG3, BAK1, BATF, BAX, BBLN, BBS2, BCAM, BCAP31, BCKDK, BCL2L1, BCL2L12, BCL9L, BCOR, BECN1, BEX4, BGLAP, BHLHE40, BICD1, BICDL1, BICRA, BIK, BIRC3, BIVM, BLOC1S1, BLVRA, BLVRB, BMAL1, BMP8B, BOD1, BOLA1, BOP1, BORA, BPGM, BPI, BPTF, BRD1, BRI3, BRICD5, BRIX1, BRK1, BRMS1, BRPF1, BSG, BST2, BTAF1, BTN2A1, BTN2A2, BTNL9, C11orf68, C12orf57, C16orf86, C17orf100, C19orf25, C19orf38, C19orf53, C1QTNF12, C1orf122, C4orf33, C5AR2, C5orf58, C8G, C8orf76, CA1, CA5B, CABP4, CACFD1, CADM1, CAMK2D, CAMP, CAMSAP1, CANT1, CAPG, CAPN12, CAPS, CARHSP1, CARMIL1, CATSPER1, CATSPER2, CBLB, CBX4, CCDC102A, CCDC112, CCDC124, CCDC125, CCDC14, CCDC146, CCDC167, CCDC191, CCDC25, CCDC28B, CCDC43, CCDC50, CCDC57, CCDC59, CCDC66, CCDC77, CCDC82, CCDC85B, CCDC88A, CCDC88B, CCDC91, CCL23, CCND3, CCNDBP1, CCR4, CCS, CCZ1B, CD14, CD28, CD320, CD38, CD3D, CD59, CD63, CDA, CDC34, CDHR3, CDIPT, CDKN1A, CEACAM3, CEBPE, CELSR1, CENPC, CENPM, CENPW, CENPX, CEP126, CEP128, CEP290, CEP57, CEP70, CEP95, CERKL, CERS4, CFAP20, CFAP36, CFP, CHCHD1, CHCHD2, CHCHD3, CHCHD5, CHD4, CHERP, CHI3L1, CHID1, CHLSN, CHMP1A, CHN1, CHRNA10, CHRNE, CHST2, CIAO2B, CIAO3, CIB1, CINP, CIRBP, CISD3, CITED2, CITED4, CLC, CLCC1, CLDND2, CLEC2L, CLEC5A, CLIC5, CLNS1A, CLOCK, CLSTN1, CLTB, CMIP, CMTM2, CMTM5, CNIH2, CNIH3, CNNM4, CNOT2, CNPPD1, CNPY2, CNPY3, CNTD1, CNTRL, COA3, COA8, COIL, COL5A3, COL6A1, COL9A3, COMMD1, COMMD3, COMMD4, COMTD1, COPE, COPS9, COPZ1, COPZ2, COQ8B, CORO7, COX14, COX15, COX4I1, COX5B, COX6A1, COX6B1, COX7A2, COX7C, COX8A, COXFA4, CPED1, CPLANE2, CPNE1, CPSF6, CPT1A, CR1L, CRAMP1, CREB3, CREBZF, CRIM1, CRIP1, CRIPT, CRY1, CRYZ, CSKMT, CSNK2B, CSPP1, CSTA, CTDSP1, CTLA4, CTRC, CTSD, CTSE, CTSG, CTSO, CTU1, CUEDC2, CUTA, CWC22, CWC27, CX3CR1, CXCR1, CXCR6, CXXC5, CYB561D2, CYB5R5, CYBA, CYBC1, CYC1, CYP4F12, CYSTM1, CYTH3, CYTH4, D2HGDH, DAD1, DAPK3, DBF4, DCAF1, DCAF12, DCAF17, DCAF4, DCTN3, DCTPP1, DCXR, DDAH2, DDHD1, DDTL, DDX10, DDX42, DDX49, DDX5, DDX54, DDX55, DDX56, DEF8, DEFA3, DEFA4, DENND10, DENND11, DFFB, DGAT1, DGCR6L, DGKE, DHFR2, DHRS12, DHRS4L2, DHX38, DIMT1, DLG5, DMTF1, DMTN, DNAAF5, DNAH10, DNAJB2, DNAJC11, DNAJC14, DNAJC2, DNAJC21, DNAJC24, DNAJC4, DNMBP, DNMT1, DNPEP, DOCK9, DPCD, DPEP2, DPM2, DPM3, DPP4, DRC1, DRC12, DRC2, DRC3, DRG1, DRICH1, DROSHA, DTX2, DTX4, DTYMK, DUS2, DUS4L, DUSP14, DUSP18, DUSP2, DUSP23, DUSP6, DYNC2I1, DYNC2I2, DYNLT1, DYRK2, DYSF, E2F2, EBAG9, EBF4, EBP, EBPL, ECHS1, ECI1, ECSIT, EDAR, EDC3, EEF1AKMT4, EIF1, EIF2A, EIF2B3, EIF3A, EIF3J, EIF4A2, EIF5A, EIF5B, EIF6, EIPR1, ELMO3, ELOB, ELOF1, EMC3, EMC9, EMG1, EMID1, EMP3, ENDOG, ENKUR, ENO1, ENPP5, ENSA, ENTPD2, EOMES, EP400, EPB41L2, EPB42, EPS8, ERCC6L2, ERGIC3, ERI3, ERVK3-1, ESF1, ETAA1, ETFB, ETFRF1, ETHE1, ETV7, EVA1B, EXD3, EXOC3, EXOC3L1, EXOSC4, F11R, F12, FAAP20, FAH, FAIM, FAM133B, FAM161B, FAM171A1, FAM174C, FAM229A, FAM234A, FAM50A, FAM89B, FASLG, FASTK, FAU, FBF1, FBXL14, FBXL15, FBXL16, FBXL8, FBXO2, FBXW8, FCGR1A, FCGRT, FCMR, FCRL3, FDXR, FECH, FFAR2, FGD3, FGFRL1, FHIP1B, FHL2, FHL3, FICD, FIP1L1, FIS1, FITM1, FKBP1A, FKBP1B, FKBP8, FKTN, FLI1, FLOT2, FLT3LG, FLT4, FNBP4, FOLR3, FOXK1, FOXO1, FPR1, FPR3, FSTL3, FTL, FUBP1, FUBP3, FUNDC2, FUT7, FUT8, FUZ, FXYD6, FYCO1, FZD1, GABARAP, GABARAPL2, GADD45G, GALK1, GALK2, GALNT11, GAPDH, GATA1, GATA2, GATA3, GATM, GCA, GCAT, GCSAM, GEMIN5, GEMIN7, GEN1, GET1, GFI1B, GFM1, GFUS, GGA1, GGT5, GHDC, GHRL, GIMAP4, GIMAP5, GIMAP7, GLCE, GLIPR2, GLRX5, GLYCTK, GM2A, GMFG, GMPPA, GMPR, GNA15, GNB1L, GNE, GNGT2, GNL3, GNLY, GNPNAT1, GOLGA2, GOLGA4, GOLGA7B, GOLM1, GON7, GORASP2, GP9, GPA33, GPAA1, GPALPP1, GPATCH11, GPI, GPM6B, GPR108, GPR137B, GPR146, GPR171, GPRASP1, GPS1, GPSM3, GPX1, GPX3, GREP1, GSDMD, GSE1, GSN, GSPT2, GSTO1, GSTO2, GSTP1, GTF2A2, GTF3C5, GUK1, GYPB, GYPC, GZMA, GZMM, H1-10, H1-2, H2AC20, H2AC8, H2AJ, H2AZ1, H2AZ2, H4C8, HAAO, HABP4, HACD3, HACL2, HAGHL, HBA2, HBB, HBD, HBG2, HBM, HBQ1, HBZ, HCFC1R1, HCST, HDAC10, HDAC11, HDHD3, HEATR1, HEATR6, HEG1, HGD, HIBADH, HIGD1A, HIGD2A, HINT1, HIVEP3, HLA-A, HLA-B, HLA-DOA, HLA-F, HLCS, HMBS, HMGCL, HMGN3, HMGN5, HNMT, HNRNPA1L3, HNRNPDL, HNRNPH1, HNRNPR, HOOK1, HOXB2, HOXC4, HP, HPD, HPS1, HRAS, HSBP1, HSCB, HSD17B10, HSD17B11, HSD17B8, HSD3B7, HSF2, HSF4, HSPA9, HSPBP1, HSPE1, HTATSF1, HYAL3, HYOU1, HYPK, IBA57, ICA1L, ICAM2, ICE2, IDH3A, IER2, IER5, IFI27, IFI27L2, IFI35, IFIT1B, IFITM2, IFT54, IFT57, IFT74, IGF2BP2, IGFBP3, IGFBP6, IL17RB, IL1RN, IL23A, IL27, IL2RA, IL2RB, IL7R, IMPA2, IMPDH1, INAFM1, INCA1, INCENP, ING1, INKA1, INO80C, INPP4B, INPP5E, INPP5F, INPP5K, INTS1, INTS13, INTS6L, IRAG1, IRF3, IRF4, IRF8, ISCA2, ISG20, ISYNA1, ITGAD, ITGAE, ITGB1, ITK, ITLN1, ITPA, ITPR3, IZUMO4, JAGN1, JAK3, JAKMIP2, JAML, JOSD2, JPT1, JSRP1, JTB, JUN, KALRN, KAT6B, KCNA3, KCNH2, KCNK7, KCNMA1, KCTD18, KDM2B, KDM4C, KEL, KGD4, KIF16B, KIF20B, KIF3A, KLC3, KLF1, KLF10, KLF2, KLF4, KLHDC8A, KLHDC8B, KLHL22, KRIT1, KRT1, KRT10, KY, L3MBTL3, LACTB2, LAG3, LAGE3, LAMTOR1, LAMTOR2, LAMTOR4, LAMTOR5, LAPTM5, LARP7, LAX1, LCAT, LCMT1, LDHB, LDLRAD3, LEF1, LEO1, LGALS1, LGALS3, LGALS8, LGALS9, LGALS9C, LHPP, LILRA5, LIMA1, LIMD2, LIN52, LIPA, LLGL1, LMAN1, LMBR1L, LMF1, LMO7, LOC102724159, LOC122513141, LRCH1, LRG1, LRP3, LRR1, LRRC28, LRRC37B, LRRC61, LRRC75B, LSM1, LSM10, LSM2, LSM5, LST1, LTB, LTBP2, LTC4S, LTF, LTV1, LUC7L3, LY6G5C, LYL1, LYPLA2, LYRM9, LYSET, LYSMD1, LZTS3, M6PR, MACF1, MAD2L2, MADCAM1, MAF, MAFB, MAGEE1, MAGEF1, MAGEH1, MAGIX, MAK16, MAN1C1, MAP1LC3A, MAP2K2, MAP2K3, MAP3K11, MAP3K4, MAP3K7, MAPK11, MAPK6, MAPKAPK5, MARCHF2, MARCHF8, MAT2A, MAZ, MBD2, MBD3, MBIP, MBNL2, MBTPS1, MC1R, MCEMP1, MCM2, MCM8, MCRIP1, MCRIP2, MCTS1, MDH1, MDN1, MED31, MEF2C, MEI1, MEOX1, METRN, METTL14, METTL26, MFSD6, MGMT, MICALL2, MICOS10, MICOS13, MIEN1, MIGA2, MIIP, MIMS2, MISP3, MLLT10, MMAB, MMADHC, MMP14, MMP25, MNAT1, MOB1B, MOB2, MPHOSPH10, MPND, MPST, MPZL3, MRAS, MRC2, MRFAP1L1, MRI1, MRPL12, MRPL14, MRPL2, MRPL21, MRPL23, MRPL27, MRPL28, MRPL3, MRPL32, MRPL33, MRPL41, MRPL47, MRPL51, MRPL52, MRPL54, MRPL55, MRPS12, MRPS18C, MS4A14, MSANTD2, MSRA, MSRB1, MSRB2, MT1E, MT1F, MT1X, MT2A, MTA1, MTCL2, MTHFS, MTMR14, MTMR2, MTO1, MTR, MTRR, MTSS1, MUC1, MVB12A, MVD, MVP, MXD3, MYC, MYEF2, MYG1, MYL4, MYL6, MYL9, MYO1G, MZT2A, MZT2B, N4BP2L1, NAA10, NAA25, NAA38, NAALADL1, NACA, NAGK, NAPRT, NARF, NAT14, NAXE, NBPF12, NBPF15, NBPF8, NBPF9, NCAPD3, NCAPH2, NCF1, NCF4, NCK1, NCK2, NCLN, NDUFA1, NDUFA11, NDUFA13, NDUFA2, NDUFA9, NDUFAB1, NDUFAF1, NDUFAF3, NDUFAF8, NDUFB1, NDUFB11, NDUFB2, NDUFB6, NDUFB8, NDUFB9, NDUFC2, NDUFS3, NDUFS4, NDUFS5, NDUFV1, NECAB2, NECTIN2, NEDD4L, NEDD8, NELL2, NEMF, NENF, NEO1, NET1, NFAM1, NFATC2, NFATC3, NFE2, NFKBIL1, NFYB, NGRN, NICOL1, NID1, NIPA1, NKG7, NLGN2, NLN, NLRC3, NLRC4, NLRX1, NMB, NME3, NME4, NOAZFP, NOCT, NOL12, NOLC1, NOM1, NOP14, NOP58, NOSIP, NPC2, NPDC1, NPIPA5, NPIPB11, NPIPB4, NPIPB5, NPM3, NQO2, NR1H2, NR1H3, NR2C1, NR3C2, NR4A1, NR6A1, NRBP2, NRDC, NRL, NRM, NSA2, NSMCE1, NSMCE3, NSRP1, NSUN5, NSUN6, NT5E, NT5M, NTHL1, NTMT1, NTNG2, NUBP2, NUDT1, NUDT14, NUDT15, NUDT16L1, NUDT18, NUDT2, NUDT9, NUMA1, NUMBL, NUP214, NUP35, NUP54, OAZ1, ODAD3, ODR4, OMA1, OPRL1, OR2W3, ORAI3, ORM2, ORMDL1, ORMDL2, OSBP2, OSBPL3, OSER1, OSGIN1, OTUB1, OXCT1, OXLD1, P2RY10, PABPC1, PABPC3, PADI2, PAIP1, PAK1IP1, PALLD, PAM16, PAQR7, PARD6A, PARK7, PARL, PARP1, PARP10, PATJ, PAXIP1, PAXX, PCBP1, PCGF5, PCMT1, PCSK1N, PCSK5, PCYT2, PDCD4, PDCD7, PDE1B, PDE8A, PDIA6, PDK3, PDK4, PDRG1, PDS5B, PDXDC1, PDXK, PDZK1IP1, PET100, PEX1, PEX11B, PEX16, PEX6, PFDN4, PFKFB4, PGAP2, PGAP3, PGBD2, PGGHG, PGLS, PGLYRP1, PGM5, PGP, PHAX, PHF3, PHKG2, PHLDA3, PHOSPHO1, PHPT1, PHRF1, PI3, PIAS3, PIDD1, PIGBOS1, PIGQ, PIK3R1, PIN1, PIP5K1A, PJA1, PKD1, PKIA, PLAAT3, PLAAT4, PLCL1, PLEK2, PLEKHA5, PLEKHA7, PLEKHJ1, PLEKHO2, PLGRKT, PLIN5, PLXNB1, PMEPA1, PMF1, PMM1, PMS1, PMS2, PMVK, PNISR, PNMA1, PNN, POLA2, POLD4, POLE4, POLL, POLR1H, POLR2F, POLR2G, POLR2I, POLR2J, POLR2L, POLR3E, POMC, POMP, POMZP3, POU2F2, PPA2, PPAN, PPARGC1B, PPCDC, PPID, PPIE, PPIG, PPIL2, PPIL4, PPIP5K1, PPM1D, PPM1F, PPOX, PPP1R7, PPP2R1A, PPP2R3C, PPP2R5B, PPP3R1, PPP4C, PPWD1, PRADC1, PRAF2, PRAG1, PRDM8, PRDX2, PRDX5, PRDX6, PRELID1, PRKAG2, PRKCA, PRKCH, PRKX, PRMT6, PRNP, PROC, PROSER1, PROSER3, PRPF38B, PRPF39, PRPF40A, PRR12, PRR13, PRR5, PRR7, PRRT4, PRSS36, PRSS57, PSD, PSENEN, PSIP1, PSMA1, PSMA2, PSMA5, PSMA7, PSMB1, PSMB10, PSMB3, PSMB4, PSMB6, PSMB7, PSMB8, PSMB9, PSMC3, PSMC3IP, PSMC5, PSMD13, PSME1, PSMG3, PTCD1, PTGDR, PTMA, PTOV1, PTPA, PTPN13, PTPN2, PTPN22, PTPN7, PTPRM, PTPRO, PTPRS, PUF60, PUM1, PUS7, PVALB, PWWP2A, PYCARD, PYROXD1, QRICH1, QSOX1, R3HDM1, R3HDM4, RAB24, RAB32, RAB3IL1, RABAC1, RABEPK, RABGGTB, RABL6, RAD17, RAI1, RALGAPA1, RANGAP1, RAP1B, RASA3, RASGRP1, RASSF1, RASSF7, RBAK, RBM25, RBM42, RBP7, RBPJ, RBX1, RCN2, RDH11, RECQL5, RELB, RENBP, RETN, RETREG2, RETREG3, REX1BD, RFNG, RFTN1, RFX5, RFXANK, RHBDD2, RHBDD3, RHBDL1, RHEB, RHNO1, RHOC, RHOG, RILP, RIOK1, RIOX2, RNASEH2C, RNF181, RNF214, RNF25, RNF7, RNPEPL1, ROGDI, ROM1, ROMO1, ROPN1L, RORA, RPA3, RPAP3, RPGR, RPH3AL, RPL10, RPL11, RPL13, RPL13A, RPL18A, RPL19, RPL24, RPL29, RPL3, RPL32, RPL36, RPL37A, RPL39, RPLP1, RPLP2, RPP25L, RPP30, RPS12, RPS13, RPS14, RPS15, RPS16, RPS18, RPS19, RPS19BP1, RPS21, RPS24, RPS27A, RPS28, RPS29, RPS3, RPS5, RPS8, RPS9, RPSA, RRAGD, RRP7A, RRP8, RRS1, RSPRY1, RSRC2, RTN1, RTN2, RTN3, RUNDC3A, RUSC2, RUSF1, RWDD2A, RXYLT1, RYK, S100A11, S100A12, S100A4, S100A5, S100A6, S100A8, S100A9, S100P, S1PR1, S1PR3, S1PR4, SAC3D1, SALL2, SAMD3, SAT2, SATB1, SAV1, SAXO6, SBDS, SCAF4, SCAND1, SCART1, SCML1, SCN1B, SCRN2, SDC4, SDF2, SDF2L1, SDHAF2, SDK2, SDR39U1, SDSL, SEC14L3, SEC61B, SEC61G, SECTM1, SEL1L3, SELENBP1, SELENOK, SELENOO, SELENOW, SEMA4C, SEPTIN1, SEPTIN8, SERF2, SERGEF, SERINC2, SERPINB1, SERPINB6, SERPINI1, SERTAD1, SETD1A, SETD7, SF3B5, SFMBT2, SFRP2, SFXN4, SFXN5, SGSM3, SH2D1A, SH2D2A, SH3BP1, SH3GLB2, SH3PXD2B, SH3YL1, SHARPIN, SHISA4, SHKBP1, SHLD1, SHLD2, SHPK, SIGIRR, SIL1, SIMC1, SIN3A, SIPA1L3, SIRT6, SIVA1, SLAIN1, SLAMF8, SLC10A7, SLC12A9, SLC16A3, SLC19A1, SLC22A4, SLC24A1, SLC25A1, SLC25A10, SLC25A11, SLC25A25, SLC25A26, SLC25A3, SLC25A37, SLC25A39, SLC25A43, SLC26A1, SLC27A5, SLC2A11, SLC2A4RG, SLC2A8, SLC35F2, SLC38A1, SLC38A5, SLC39A3, SLC3A2, SLC41A1, SLC43A1, SLC48A1, SLC49A3, SLC4A1, SLC4A10, SLC51A, SLC5A9, SLC60A2, SLC61A1, SLC66A1, SLC66A2, SLC67A1, SLC68A1, SLC6A8, SLC6A9, SLC75A1, SLFN5, SLPI, SLTM, SMAD7, SMAP1, SMARCA5, SMARCC2, SMARCD3, SMARCE1, SMCR8, SMDT1, SMIM10L1, SMIM24, SMIM26, SMIM35, SMOX, SMPD2, SMUG1, SMURF2, SNAI3, SNED1, SNF8, SNRNP25, SNRNP27, SNRPB, SNRPD2, SNRPE, SNRPN, SNX11, SNX17, SNX24, SNX25, SNX9, SOWAHC, SOX4, SP2, SPACDR, SPATA2L, SPATS2, SPDYE3, SPEF2, SPEN, SPHK1, SPINT1, SPMIP4, SPNS2, SPNS3, SPRED1, SPRN, SQOR, SRA1, SRRM1, SRSF5, SS18L2, SSB, SSNA1, SSR2, SSR4, SSTR3, ST3GAL4, ST6GAL1, ST6GALNAC4, STARD10, STARD3, STK16, STK24, STK32C, STMP1, STOML1, STRADB, STRBP, STX10, STX11, STX5, STXBP1, STXBP2, STYXL1, SUN1, SURF1, SVBP, SWSAP1, SYN2, SYNCRIP, SYNJ2BP, SYTL1, SYTL2, SYVN1, TAF4, TAF5L, TAFAZZIN, TAGAP, TAGLN2, TAL1, TALDO1, TAOK3, TARBP2, TARS1, TARS3, TATDN2, TAX1BP3, TBC1D10C, TBC1D12, TBC1D13, TBC1D31, TBC1D8, TBC1D9, TBCB, TBKBP1, TBL3, TC2N, TCAP, TCEA2, TCERG1, TCIRG1, TCN1, TCTA, TCTN2, TECR, TEDC1, TENT5C, TEPSIN, TERF1, TESC, TEX264, TFEB, TFF3, TGFBR3, TGM1, THAP12, THAP3, THOC2, THOC6, THOP1, THUMPD2, TIGD1, TIGD3, TIMM13, TIMM17B, TIPE2, TK1, TLCD4, TLDC2, TM7SF2, TMA7, TMBIM4, TMC4, TMCC2, TMED1, TMEM120A, TMEM126A, TMEM131, TMEM141, TMEM147, TMEM160, TMEM161A, TMEM186, TMEM205, TMEM208, TMEM219, TMEM222, TMEM238, TMEM245, TMEM256, TMEM258, TMEM263, TMEM38A, TMEM59, TMEM60, TMEM70, TMEM86B, TMEM91, TMSB4X, TMTC4, TMUB1, TNFRSF10A, TNFRSF10C, TNFRSF18, TNFRSF4, TNIK, TNNC2, TNRC6A, TOB2, TOM1, TOMM7, TOX, TPGS1, TPGS2, TPI1, TPP2, TPR, TPRA1, TPRG1L, TPRKB, TPRN, TRADD, TRAPPC1, TRAPPC2L, TRAPPC3, TRAPPC4, TRAPPC5, TRAPPC6A, TRAT1, TRIB2, TRIM10, TRIM2, TRIM4, TRIM46, TRMT11, TRMT112, TRMT6, TRMU, TRPM2, TRPM4, TRPV2, TSEN2, TSEN34, TSEN54, TSHZ1, TSHZ2, TSPAN17, TSPAN32, TSPAN5, TSPAN9, TSPO, TSPO2, TSPYL2, TSPYL4, TSR3, TSSC4, TSSK4, TST, TSTD1, TSTD2, TTC1, TTC24, TTC38, TTYH2, TUBA4A, TUBB1, TUBB4A, TUBB6, TUBE1, TULP3, TUT1, TUT4, TWF2, TXLNG, TXN, TXNDC17, TXNL4A, TXNRD2, TYMP, TYROBP, TYW1, TYW3, TZMP1, UACA, UBA52, UBAP2L, UBB, UBE2F, UBL5, UBL7, UBTD1, UBXN6, UCK1, UCP2, UFSP1, UNC5A, UNKL, UPF2, UPF3B, UPP1, UPRT, UQCC2, UQCC3, UQCR10, UQCR11, UQCRC1, UQCRH, UQCRQ, URI1, URM1, UROD, UROS, USE1, USP13, USP27X, USP28, USP42, USP47, USP8, USP9Y, UTP20, UTP3, UXT, VAMP5, VAMP8, VASN, VAV2, VEZT, VILL, VKORC1, VMA21, VOPP1, VPS28, VPS33B, VPS36, VPS4A, VPS52, VPS9D1, VSIG1, VSIG2, VWA8, VWCE, WASHC1, WBP11, WDR13, WDR19, WDR3, WDR43, WDR45, WDR45B, WDR46, WDR54, WDR75, WDR83, WNT4, WRAP53, WRNIP1, WWP1, XK, XKR8, XPC, XPOT, YAE1, YEATS4, YIF1A, YIF1B, YIPF1, YIPF4, YTHDC2, ZBED3, ZBTB14, ZBTB2, ZBTB33, ZBTB35, ZBTB48, ZBTB49, ZBTB7A, ZC2HC1A, ZC3H13, ZC3H14, ZC3H18, ZC3H6, ZC3H7B, ZC3H8, ZCCHC8, ZCRB1, ZDHHC11B, ZDHHC12, ZDHHC18, ZFAND1, ZFAND2B, ZFP3, ZFP36, ZFP64, ZFTRAF1, ZFY, ZFYVE27, ZGLP1, ZGRF1, ZMYND10, ZMYND11, ZNF138, ZNF154, ZNF17, ZNF175, ZNF184, ZNF2, ZNF234, ZNF235, ZNF25, ZNF251, ZNF253, ZNF256, ZNF28, ZNF280C, ZNF30, ZNF304, ZNF318, ZNF326, ZNF331, ZNF37A, ZNF395, ZNF408, ZNF41, ZNF418, ZNF428, ZNF43, ZNF441, ZNF449, ZNF45, ZNF468, ZNF510, ZNF524, ZNF525, ZNF532, ZNF550, ZNF551, ZNF555, ZNF567, ZNF576, ZNF577, ZNF581, ZNF585B, ZNF595, ZNF600, ZNF605, ZNF607, ZNF621, ZNF669, ZNF675, ZNF717, ZNF761, ZNF765, ZNF775, ZNF782, ZNF784, ZNF786, ZNF793, ZNF816, ZNF827, ZNF829, ZNF83, ZNF830, ZNF84, ZNF841, ZNF85, ZNF879, ZNG1E, ZNG1F, ZNHIT1, ZNHIT2, ZNHIT6, ZNRD2, ZSCAN21, ZSCAN29, ZSWIM4
